Paper: PMC11096008
Source: Rummagene, which extracts columns of genes from supplementary tables. Genes are given as human symbols even where the study used another organism, and not in the table's order.

Column: v319.xml-Table_1-Gene_Name
Genes (14): AGTR1, BDNF, GABBR2, GABRA3, GABRA5, GABRB1, GAPDH, GLRB, GRIN1, GRIN2D, HTR1D, IFNB1, NR3C1, RPL10

Column: v319.xml-Table_2-Genes
Genes (12): AGTR1, BDNF, GABBR2, GABRA3, GABRA5, GABRB1, GLRB, GRIN1, GRIN2D, HTR1D, IFNB1, NR3C1
